Paper: PMC4864585
Source: Rummagene, which extracts columns of genes from supplementary tables. Genes are given as human symbols even where the study used another organism, and not in the table's order.

Column: iew025.nxml--Diets
Caption: (L:D) h. We tested 13 diets at different steps of the evaluation, numbered D1–D13 (**Table 1**)  Diets used in different experiments to develop an adequate diet for E. herosD1D2D3D4D5D6D7D8D9D10D11D12D13
Genes (7): DIO3 DIO2 UBA7 ACKR2 CENPX USE1 MAB21L3
